Paper: PMC13658889
Gene lists read by software from the paper's tables and supplementary files (Rummagene). Names were converted to human gene symbols, whatever the organism studied; row order is not kept.

Column: ADVS-9999-e78200-s002.xlsx-S-3-Gene_Symbol
Genes (315): ZBTB10 DICER1 PTCH1 EYS FAT1 SMARCB1 PREX2 RET ZFP36L2 PLCG1 XPO1 IRS2 MTOR PTPRN2 IKZF1 NEGR1 PPP1R15A CDK12 AKT1 BCL9L PTEN ADAM30 GATA3 FGF3 ANK1 MDM4 CACNA1D MSH6 ACVR2A KRT5 NF1 H3C13 WWC3 SEMG2 SMARCA4 IMMP2L MDM2 DMD ATR EP300 NFKBIE NTRK1 AXL NTRK2 RAD51B BRCA1 FGFR4 AMER1 KANSL1 MSH2 USP28 HLA-B ROS1 EPCAM ARID1B CSF1R TP53 FGFR2 ITGAV RASA1 HNF1A ATM IDH2 CRYBG1 CSMD1 ARID1A ALB DNMT3A FLT4 IDH1 KMT2B NT5C2 RNF111 DOCK8 ZNF703 TG PIK3CA STAT5B FLT3 CCND2 CYLD CTNNB1 MPL ATRX PLXNB2 AJUBA TERT RAD54L ALK JMJD4 JAK1 ZNF217 TRAF7 DDX3X H3-3A SMARCD1 NSD1 TET2 ERCC2 PABPC1 FOXA2 DPYD PMS2 RAD21 CSF1 SUFU LRP1B CASZ1 ERBB4 RAC1 DNM2 CRLF2 SMARCE1 FANCA BIRC3 AR TSC1 SDHB AMBRA1 TSHR BAP1 KRAS NTRK3 PRDM1 ZMYM3 MAP2K7 SMAD3 SGCZ IGF1R NFE2L2 EGFR G6PD TCF7L2 KIT MGA TPTE BRD7 MGMT POT1 FOSL2 GPHN CDK4 TP63 KEAP1 BRCA2 SRC SETD2 CCNE1 TMPRSS2 NCOR1 NOTCH2 PUDP BCOR AXIN1 MET CALR CCSER1 ERBB3 FOXA1 RSF1 XRCC1 STAG2 WEE1 BMPR2 TCF12 VEGFA TBL1XR1 ATP2B3 AFDN APC PALB2 LATS2 BARD1 ZNF521 NCOA2 CD79B IL6ST PTPRD ZFHX3 PPM1D ASXL1 MYD88 CD79A TENM1 PIK3R1 MRE11 PTPRB KMT2D POLD1 CUX1 PARD6G PDE4D ZMIZ1 PIK3R4 HNRNPA2B1 CHD4 SETBP1 FAT4 RBM10 NOTCH1 BMPR1A MAP3K13 SDHA SOX4 TRIM51 CIC TGFBR2 PTK6 BRAF FLT1 NAALADL2 NIPBL STS AXIN2 POLE MEGF6 JAK3 SPTAN1 PSIP1 BRIP1 ITGA9 PDGFRA DEPDC5 TOP2A FBXW7 ARID2 ELF3 MYCL SPRED1 MTHFR MAP2K1 PTPN13 ZNF750 CBL FOXP1 KMT2A PARD3B HIF1A PDGFRB FBXL17 ABCB1 CYP2D6 MECOM RNF43 MYC IKBKB AGBL4 CREBBP MYCN ZRSR2 GNAS CXCR4 GRIN2A FGFR3 CYP3A5 RARG CSF3R SMC3 SPOP ZFX COL2A1 SPEN ZNRF3 ARHGAP35 STAT3 CBLB DLG2 JAK2 EPAS1 TYMS LSAMP CDC73 TSC2 GATA6 RYR1 DROSHA SLCO1B1 HRAS EZH2 CDX2 ACVR1B KDR RB1 DAXX CD44 WT1 NRAS CARD11 MST1R CHD1 CDH1 FANCD2 MAP3K21 KDM6A CDKN1B ANKRD11 EML4 KDM5C TNFAIP3 ESR1 KCNJ5 PRKN NRG1 DIAPH2 MUTYH MLH1 ARID5B KMT2C OR4N2 NF2 PARD3 FUBP1 EPHA2 USP8 HOXC13

Column: ADVS-9999-e78200-s002.xlsx-S-4-Gene_Symbol
Genes (420): RNF43 PABPC1 SOX9 IDH2 ACVR2A NFE2L2 CDC73 PPP6C SRSF2 KRTAP5-5 TNFAIP3 ERG BRD7 SF3B1 FBXL17 RXRA BMPR1A ERBB3 ABL1 BIRC3 PLCG1 BRIP1 CSF1R SMAD3 KRT5 TCF7L2 C21orf91 OR11H1 ARHGAP35 EPHA2 FLT3 RABAC1 CARD11 RARG NAALADL2 ZFHX3 PIK3R4 MAP2K1 TYMS MAP2K7 ANK1 ERF PARD3 RB1 MGA FOXQ1 SRC GMDS DICER1 SOCS1 RAF1 CD58 STAT3 GNAS DDR2 CHD4 CBFB BRCA2 WEE1 CCNE1 CDX2 RNF111 CD79A PTPRD OR4N2 DNM2 RAD54L MTOR TG SH2B3 FLCN CDK6 PSIP1 EZH2 IMMP2L PLXNB2 TBX3 SMARCE1 PTPN11 ATG7 FAT1 FAT4 TNFRSF14 SDHC NSD1 ZFP36L2 ZNF217 NTRK2 EPAS1 DROSHA MYCN VHL PIK3R1 SLCO1B1 PARD6G TGFBR2 EYS NRAS RHOB CDK4 NPM1 PRDM1 CIC NFKBIE MEN1 TERT SPRED1 CTNNA1 CSF1 GSK3B IKZF1 FOXA1 HIF1A ITGAV SOX4 MAP3K1 RAD51 EP300 ERBB2 IRF2 SDHD NCOA2 HRAS TBL1XR1 TOP2A GNAQ PML RPL5 MLH1 FBXW7 CHD1 RAD51B FOXL2 RAC1 PTCH1 VEGFA JAK1 FH POLE RAD51D U2AF1 SUFU LMBRD2 FOXP1 LATS2 HLA-C FNTB RAD50 MCL1 CASZ1 GPS2 CDKN1B SPTAN1 PTPRN2 CUL3 PDGFRB SAV1 FANCA RPL22 TP53 CDKN1A FANCD2 AXL PIK3CA JAK3 ZNF750 RSF1 ZMIZ1 DNMT3A PALB2 PDGFRA FGFR3 POLD1 WT1 NF2 PTK6 HLA-A RACGAP1 CBL MSH6 KEAP1 MAP2K2 RASA1 LSAMP CDKN2C FOXO3 KCNJ5 WWOX PARD3B APC TP63 PRKAR1A SIX2 FGFR4 GATA3 IKBKB EGFR PBRM1 DAXX FGFR1 TGIF1 MPL NRG1 FOSL2 FBXO11 AMBRA1 RAD21 MYD88 MIPOL1 SPOP TRAF7 CSF3R CHEK2 NTRK3 NIPBL SDHAF2 GNA11 PPP1R15A TSHR PDYN NT5C2 ACVR1B ARID1B BCL9L EPCAM SMAD2 GTF2I FANCM USP32 NEGR1 RUNX1 LZTR1 CDH10 UGT1A8 CACNA1D LRRN3 NCOR1 DOCK8 DPYD SEMG2 MYOD1 ADAM30 COL2A1 TSC2 ASXL2 GRIN2A SIX1 RET SMO FLT1 BCL2 HOXC13 MAP3K13 CYP3A5 STAT5B SETBP1 CNOT3 FUBP1 PMS2 ZNRF3 MUTYH GPHN CASP8 PPP2R2A AXIN2 CSMD1 CYP3A4 CBLB SPEN CTCF GATA2 MTHFR MITF NTRK1 EEF1A1 GATA6 NOTCH2 SMTNL2 IRS2 ZBTB20 SGCZ CHEK1 KRAS AXIN1 SETD2 MYC ERCC2 PHOX2B SMAD4 ROS1 RHOA ETS2 KLF5 MEGF6 RYR1 ABCB1 BRCA1 PDE4D HNRNPA2B1 STK11 MET ZFP36L1 PTPN13 ALK BMPR2 AKT1 CD274 TGFBR1 FANCC ATP1A1 MACROD2 PTPRB MECOM PPM1D KIT CEBPA TPMT TPTE USP8 JAK2 TMEM127 RAD51C KDR DGCR8 KLF4 ATM NBN PIM1 MGMT NF1 USP22 DLG2 ELF3 TSC1 ERBB4 PRKACA HLA-B PAX5 MDM4 ZNF521 SMARCD1 HNF1A BARD1 ANKRD11 ZBTB10 CCND3 ARID1A XRCC1 GSTP1 SDHA CXCR4 IL6ST CYLD CCND2 FHIT USP28 AJUBA CUX1 UBR5 CDK12 NOTCH1 AGBL4 CYP2D6 ZIM3 FANCF CD44 POT1 MST1R MAX PPP2R1A MDM2 ALB CDKN2A FANCL SMARCB1 IGLL5 ARID2 CALR JMJD4 BAP1 DEPDC5 FOXA2 TET2 CDH1 EML4 CDC50A ARID5B ATR CREBBP FGF3 BRAF SMC3 LRP1B ESR1 CCND1 SMARCA4 PTEN MAP2K4 PREX2 FLT4 CD79B CTNNB1 B2M MSH2 TMPRSS2 ACVR1 IDH1 SDHB ETNK1 TCF12 ZBTB7B ZNF703 FGFR2 IL7R XPO1 IGF1R ASXL1 NTHL1 ITGA9 OR4F21

Column: ADVS-9999-e78200-s002.xlsx-S-5-Gene_Symbol
Genes (164): PRDM1 BRCA2 CREBBP BTK RB1 TCF12 RACGAP1 SMARCD1 TP63 APC TP53 DDX3X ATP1A1 BMPR2 CBLB TGFBR1 ZBTB20 BRCA1 ZFP36L1 FBXW7 EPCAM DROSHA HLA-A ZFX FBXO11 EP300 NRG1 SMAD4 BRIP1 ATRX NSD1 FANCD2 MAP2K7 MAP2K4 PTPN13 BRD7 PPP2R2A FANCA SPRED1 SDHC BMPR1A PTPRB PML FANCC SMAD3 FH CDKN1A POT1 NCOR1 MEN1 TBX3 ZNRF3 ETNK1 TCF7L2 SMARCB1 MAP3K1 ASXL1 ARHGAP35 ARID1A DICER1 EPHA2 RNF43 PPP6C MSH2 PTEN ZBTB7B SPEN WT1 SUFU FAT4 TSC1 MRE11 NF1 CTCF PPP2R1A SH2B3 FLT1 ZMYM3 RPS6KA3 CDK12 CUX1 AXIN1 ERBB4 ARID1B LATS2 CASP8 PIK3R4 RAD54L MSH6 CBFB SETD2 HNRNPA2B1 B2M PHF6 SPTAN1 NIPBL CHEK2 MAX FLCN RAD50 GSTP1 CNOT3 UBR5 JAK1 NOTCH2 BIRC3 NF2 STAT5B TBL1XR1 PIK3R1 KLF4 ARID2 MGMT RASA1 RBM10 CDKN2A MTHFR TET2 POLD1 CUL3 KMT2C SDHA RPL22 PSIP1 CIC RAD51B CYLD SOX9 POLE STAG2 PMS2 KDM6A ATM KDM5C PBRM1 CDC73 CSF1 HLA-B DNM2 G6PD NBN IKZF1 FANCM GRIN2A ZFP36L2 EML4 RXRA CTNNA1 RUNX1 CASZ1 CDH1 ACVR1B KANSL1 KMT2D NOTCH1 ATP2B3 KMT2B CDH10 ABCB1 ATR SMARCA4 ZFHX3 FOXP1 BARD1

Column: ADVS-9999-e78200-s002.xlsx-S-9-gene
Genes (82): RUNX1 CSMD1 RAD51C EGFR PRKACA TGFBR1 CEBPA TNFRSF14 GATA3 NFE2L2 PTPRB ZNF521 CDK4 FLCN PRKAR1A BRIP1 NOTCH2 CALR ASXL1 AMBRA1 UBR5 TG MUTYH ARID2 AXIN2 SMC3 CSF1 RNF43 SRC NTRK3 VEGFA RYR1 FBXL17 AKT1 FGFR1 CD79B NCOR1 CSF3R BCL2 MAP2K4 WWOX ERG IMMP2L IGF1R TERT SOX9 GNA11 TBL1XR1 PML SOX4 KRAS LRP1B DDX3X ZNF703 KIT MECOM TMEM127 PDGFRA ACVR1 TMPRSS2 RPL5 POLD1 CCNE1 IRS2 FOXA2 RAD21 IKBKB MYC DDR2 GNAQ NBN SMARCA4 PABPC1 PSIP1 NFKBIE TP63 FBXW7 CHD1 USP32 ADAM30 ZBTB7B KDR

Column: ADVS-9999-e78200-s002.xlsx-S-11-HUGO_SYMBOL
Genes (26): CCNE1 TSC2 IDH1 PALB2 FANCA MDM2 BRCA2 RAD51D ERCC2 CDK12 CDKN2A PPP2R1A CHEK2 NF1 PTEN ATM RAD51C BARD1 MET BRCA1 ARID1A CHEK1 MTAP KRAS FANCL MLH1

Column: ADVS-9999-e78200-s002.xlsx-S-12-Gene
Genes (18): BARD1 KRAS CHEK1 BRCA1 TSC2 PPP2R1A CDKN2A PALB2 CDK12 RAD51C MET MTAP CCNE1 FANCA PTEN CHEK2 NF1 MDM2

Column: ADVS-9999-e78200-s002.xlsx-S-12-Unnamed_7; ADVS-9999-e78200-s002.xlsx-S-12-Unnamed_15; ADVS-9999-e78200-s002.xlsx-S-12-Unnamed_20
Genes (9): KRAS IDH1 PTEN PALB2 TSC2 MLH1 ARID1A BRCA2 CDK12
